Paper: PMC6688322
Source: Rummagene, which extracts columns of genes from supplementary tables. Genes are given as human symbols even where the study used another organism, and not in the table's order.

Column: 13072_2019_297_MOESM2_ESM.xlsx-Table_S6-Table_S6_Super-enhancer-associated_pigmentation_genes_with_significant_expression_changes_following_AZD6244_treatment
Caption: profiling by RNA-Seq was performed to identify genes whose expression changed in response to AZD6**2**  Additional file 2: Table S1. Genes exhibiting significantly different expression changes in 501mel cells in response to AZD6244 treatment. Table S2. The 250 pigmentation genes with differential expression in 501mel cells under AZD6244 treatment. Genes associated with H3K27ac loss or gain regions by GREAT analysis, or with SOX10 binding sites under AZD6244 are also indicated. Table S3. Top 5 significantly enriched transcription factor motifs identified by de novo motif enrichment analysis of genomic regions that were losing or gaining H3K27ac in 501mel cells in response to AZD6244 treatment. Table S4. The 799 super-enhancers identified in 501mel cells treated with DMSO only, and the 583 super-enhancers identified in 501mel cells treated with AZD6244. Table S5. Top enriched biological processes from GO analyses of 1080 genes associated with super-enhancers in control (DMSO-treated) 501mel cells. Table S6. Super-enhancer-associated pigmentation genes with significant expression changes following AZD6244 treatment. Table S7. GWAS loci associated with pigmentation and/or melanoma phenotypes that overlap with H3K27ac regions and/or with SOX10 binding sites
Genes (46): ANXA2 ATOX1 DCT DSTYK EDNRB ETS1 GRK3 IGSF11 KIF13A KIT LMLN LMNA LYST MEF2C MITF MKLN1 MLANA MLPH MYO10 MYO5A NSMCE2 PAX3 PPARGC1A PRKAR1A PSEN2 RAB32 RAPGEF2 SASH1 SCARB2 SEMA4C SH3BP4 SIK2 SLC2A1 SLC31A1 SLC45A2 SLC7A11 SNAI2 SOX10 STX17 STXBP1 TFAP2A TRPM1 TYRP1 USP48 USP53 ZEB2

Column: 13072_2019_297_MOESM2_ESM.xlsx-Table_S7-Unnamed_2
Genes (42): AKAP12 ARHGAP24 ARID5B BNC2 CDC42BPA CHL1 CREM DEF8 EDNRB EPHA4 ETV1 FOSL2 GAB2 HDGFL1 HOXC13 IL16 IL6 IRF4 KIAA0930 LGR4 MAFF MKLN1 MLANA OCA2 PAX3 PPM1A PPP4R3B RAB20 RPRD1B SETBP1 SGK1 SLC24A4 SLC45A2 SPIRE2 STN1 SYNE2 TM9SF4 TNS3 TPCN2 TSPAN10 TYR ZFYVE16
